Paper: PMC5021850
Gene lists read by software from the paper's tables and supplementary files (Rummagene). Names were converted to human gene symbols, whatever the organism studied; row order is not kept.

Column: mmc2.xlsx-CO2_distribution-Unnamed_1
Caption: Supplementary material
Genes (4): EXOSC9, EXOSC8, EXOSC2, EXOSC10
